Source: Rummagene, which extracts columns of genes from supplementary tables. Genes are given as human symbols even where the study used another organism, and not in the table's order.

Genes (26): ACTA2 ATP2A2 CACNA1C COL1A1 COL3A1 GAPDH GJA1 GJA5 GJC1 KCNA2 KCNH2 KCNJ12 KCNJ2 KCNQ1 MYH6 MYH7 MYL2 MYL7 NPPA NPPB PLN RYR2 SCN4A SCN5A SLC9A1 TNNT2
Column: main.nxml-Table_1-Gene_Name; mmc1.docx-0-Gene_Name

Paper: PMC12717779
